Paper: PMC12445041 (part 2 of 2)
Source: Rummagene, which extracts columns of genes from supplementary tables. Genes are given as human symbols even where the study used another organism, and not in the table's order.

Column: 13059_2025_3737_MOESM1_ESM.xlsx-Table_S3-Unnamed_6; 13059_2025_3737_MOESM1_ESM.xlsx-Table_S3-Unnamed_7
Genes (1009): LDB1, LONP1, SF3B3, ABTB2, MAT1A, ARHGEF7, LRBA, KRT25, ATP6V1C1, SOS2, CLASP2, RIMKLB, PDS5A, NR5A2, PACS2, NCOR2, TUBB2A, ULK1, GSX1, CBLL2, EXOC6, AHCYL1, TMEM120A, G3BP2, IMPDH2, WASL, SNAPC4, ADGRG7, POLR2F, MTMR3, MDM4, SUV39H1, RNF113B, TAF1, TNKS, EPHA3, RNF40, QSOX1, IPO7, SBF2, PTPN6, NUMB, SEC11A, MUCL3, NR5A1, TUBB2B, ATP6V1C2, NCKAP1L, ALG14, ADSS2, SIX6, H2BW2, INTS6L, EFR3B, PAPSS1, SAP30, YIPF7, WRN, RBPJL, SBF1, BZW2, RNF44, TBR1, ADAM19, RAP1GAP2, ASCL1, F10, IDH2, TMEM9, OSBPL6, HNRNPF, CLTC, HEATR5B, RPL3L, CILK1, AMELX, RPS3, NHERF1, EZH2, PCBD1, WDR12, KRT37, F9, CDK5R2, RECK, SAMD4B, EIF4A3, NAA16, GRHL3, RALGPS2, IDH1, CAND1, CYP26C1, AP1G2, TP53, HNRNPH3, CYP2A6, FANCF, HUS1B, PAX4, TSG101, NLRP8, CDNF, NDUFC1, RPRD1A, PPP2R1A, SOAT1, MED20, HMGCL, GIT1, XRCC6, SMARCA4, TRAPPC3, ABL1, INTS6, IKBKE, TXNDC8, DDX17, MT2A, NDEL1, BUB1B, RB1, TBC1D9, SOX9, BRSK1, TIMM23B, ARFIP1, FOSL1, PRKAB1, CFL1, DHX29, NAPB, DDX5, MMD2, PFN1, TRAPPC3L, PTPN14, CDC50B, ATP8B3, PTPN11, SIN3A, ZNF521, ABCC3, CTCFL, ARPC5, CDK19, CDS1, SMC1A, POLD1, SPATA21, SLC22A13, XAB2, PLAU, KIF11, UTRN, AFG3L2, GOLPH3, CRK, SAP30L, GYS2, NHERF2, DCAF4L2, TUFM, MED12L, COX6B1, RC3H1, DDX39B, ZIC3, LHFPL5, HACD1, ATP6V1E1, RNF2, DUOX2, YAF2, PRSS37, MYBL2, FKBP5, TRRAP, HASPIN, FOXB1, RPP14, XRCC4, TGFBR2, CCNT2, TCERG1, CNOT6, EIF3B, ZNRF4, KRTAP1-1, HMGCLL1, LDB2, CNOT7, DYNC1LI2, GARIN3, CRX, ULK2, HEATR5A, F7, G3BP1, ITGB1BP2, KLK12, G6PC1, LATS2, PRPF38A, CNOT6L, ELL, RCBTB2, CTPS2, F5, UNC45A, STRIP1, MYD88, FNIP2, PTPN21, YBX3, SUSD1, ATOH1, PPP3R2, MTA3, MED18, AP2A1, HNRNPK, MRPL55, UNC119B, TRPM1, ZNF284, MYC, VANGL2, GSTP1, SMAP1, PCGF1, CHMP1A, APH1B, DUSP10, AP2A2, VRTN, HMSD, MTG2, NCK2, COX4I2, UBQLN3, RRAGD, CTPS1, DYNLRB2, CADPS2, SLC32A1, S1PR4, USP13, SF3B5, PUM2, CCT6A, ZDHHC17, CCNL1, ATP6V1B2, SERPINA11, ATAD2B, NETO1, STT3A, SMARCA1, FDPS, FCRL3, TBPL2, PTCH2, POLR2B, CCND1, SNRPN, NOX3, FOXK1, GFM1, POLR2L, VMP1, IL6ST, XPR1, GTF3C1, CRY2, MMD, FRYL, KCNG4, MYBPHL, SPTLC2, TREM2, L3MBTL2, THRAP3, CCND3, RNF144B, ZNF418, CD163L1, TRIM25, FKBP4, ARHGEF6, CLTB, GDI1, MED13, GSDMD, ARID1A, CHSY1, COPS7A, NCBP2L, FARS2, DYNLRB1, ZWILCH, TMEM9B, ADAP2, RPL8, SBNO1, CLASP1, YIF1B, FRS3, CHUK, CHSY3, LSM14A, GIT2, RSBN1L, KPNA2, RPL21, YIF1A, RPS8, PTTG1, REG3A, SS18, DCAF8L1, LNX1, PRDM13, SIK2, TTC23, PIP4P2, COPZ1, TSPO2, RC3H2, LRFN1, IAPP, FRS2, VPS26A, CLCA1, FLNB, TAMM41, RAN, TANC2, PRG3, LBX1, COX4I1, LSM4, APOBEC1, GCM2, CAB39, RBBP4, YIPF5, RUNX1, DYNLT3, MAP4K4, HUS1, MED8, MACF1, GPR50, PLXDC2, CD44, TANK, RNF125, GDI2, NRBP1, EIF3L, HMGCS1, ABL2, IDH3B, PPP3CA, MYBPH, DMXL1, BECN2, MYH7, GBX1, TIMM23, RPL6, EIF3J, SLC17A2, TGM6, GPR151, ZMIZ2, CADPS, SLC25A2, IRF8, RBMX, DMP1, FLOT2, DHX9, KCNMB3, GABPB1, RHOBTB2, ILF3, MED13L, SBNO2, ZG16, TOMM40, TBP, CLTCL1, ZDHHC13, KCNT1, GOLT1B, SLC25A37, NSDHL, CKAP5, MARCKS, GALNT5, RPS28, CCT6B, PLCG2, PUM1, NCKAP1, XPO7, XYLT2, HYCC1, MRPL38, SAMD9, PMPCB, PDX1, CLDN4, NR2E1, IRF6, FBLN1, IFIH1, ATM, DGAT2L6, NAA11, SNRPD3, DDI2, HMGCS2, NMT2, TUBB4B, DGAT1, PRKAB2, MED23, MTA1, KCNT2, CD72, KHSRP, HTR2C, SMARCC1, PLD1, RPS5, SEC31B, SNRPB, NAA10, CSTF2T, SERPINA12, KIF20A, PXDNL, TAF1L, DLL1, CRKL, GALR3, DST, SPAG9, CAB39L, ALDOA, PRDM16, MRPL27, SF1, CPSF3, F8, PMM1, TNPO2, CPS1, MTMR4, TIMP2, TLN2, GJA8, CRY1, PCDH1, PPP3CC, IKBKB, SYK, ZNF423, SAFB2, ELL2, POU4F2, RHBDF2, TNKS2, PLCG1, GRM4, SOS1, BECN1, INCENP, HYCC2, GBP3, UAP1L1, SLITRK1, CHM, RSBN1, CTSZ, RTP1, ZAP70, ADAP1, PFAS, RNF20, HTR3D, AP5M1, STRADA, ACTL6A, LIMK2, NBEAL1, RPS19, CCNE1, VIM, COX6B2, POU5F2, OGDHL, EPHA2, LMBR1L, CDS2, ALAS2, UNC45B, RHBDF1, EPS15, SPATA16, ACTL7A, TFDP3, NBEAL2, GPR183, RXFP3, RHOT2, RPS15, AQP8, H2AX, KAT6B, STT3B, GALNT2, ERC1, TOP2B, HPS1, MAT2A, DEGS1, FANCM, RRM1, SLC25A24, STX17, PIP4P1, ZNF407, MEP1B, GARIN4, ZMAT2, KIAA0319, ARID1B, HSCB, EP300, RPL36, SLC11A1, CEACAM1, SEC23A, DRC11L, CDK5R1, RPL5, KRT38, TREML4, SNRPD2, EFNB1, SMARCC2, DGKZ, RSPH1, CRNN, GSX2, KLF5, ATP6V1B1, PSEN2, ADARB2, SLC35F4, MTX1, TBC1D28, LARP1, CDK8, CELA2A, TBC1D26, SPOP, PSMB8, ERN1, TOMM40L, NET1, GBX2, ERC2, STX7, PPP2R1B, GLT6D1, ZNF185, FKBP9, CDK16, FUT5, DZIP3, ERO1B, DZIP1L, MANF, RPS7, SNX2, COPA, PAPSS2, TANC1, UTP14C, SIRPA, FRY, SF3A1, SF3B2, RPL18A, SPTLC3, ATP5F1A, TMEM185B, EAF2, TRPC5, GATAD2A, AIPL1, PXDN, FOXE3, LIMK1, SLCO2B1, PTF1A, RPL14, RNF103, PMM2, AKIRIN2, WAS, BRD8, KRT74, ATP5PB, FKBP10, CWF19L1, ERH, NAA15, FLNC, BICD1, PCBD2, FAM50B, MAK, ITSN1, CDIPT, LIN28B, RPL15, PSMA2, FAM50A, EZH1, ATP6V1E2, TOMM22, CAT, GMPR2, GPSM1, EFR3A, VANGL1, COPZ2, BRSK2, TYROBP, RYBP, RPP21, CCNT1, ATP5F1B, SFPQ, PLEK2, ADM, MYL7, SHMT2, TYMS, INTS2, RBMXL2, APH1A, DMD, FOXA1, ISL1, EPC2, SAXO5, CAP1, TNR, MRGPRX2, JAG2, TIRAP, ACACA, PSMB9, RBM22, PAF1, UNC119, NUMBL, PACS1, PPP4C, SPDEF, CYFIP2, CAV1, FEZ1, XDH, CHRNB3, RANBP9, RAD17, TLN1, ARID4A, CCNL2, MBTD1, BZW1, FOXK2, HRH3, PTCH1, STAM, ARFGEF2, DGKI, PDS5B, GXYLT1, TTC7B, NXT2, NCK1, GPSM2, GRIP1, GDF15, SLC25A15, CLIP4, SMARCA2, MED31, RANBP17, HNRNPH1, RPL27A, SAMD4A, ARHGEF3, ACACB, ASF1A, CLNS1A, GYS1, PSMB3, CCNE2, RPRD1B, LSM14B, IL10RA, ANAPC4, F2, BCAP31, MORF4L2, KIAA0319L, MAPK8IP3, NMT1, ADSS1, ZFYVE19, MED26, SNRPB2, RRAGC, SLC25A28, CAND2, AP3M1, ISCA2, HTR3E, GAPDH, RANBP6, TBC1D1, F3, JAG1, TRPC7, CDK17, SCN10A, ERO1A, BICD2, RNF38, TBK1, ATP5F1D, RPA3, MPC1, FEZ2, TOB2, MPC1L, TPST1, SOHLH1, TPRX1, ACTL6B, ASF1B, SERPINA9, AHCYL2, NUTF2, TAF9, EEFSEC, GNB3, RIC8A, RPL17, UMPS, CDC34, NCBP2, NHLRC1, DLL4, TMEM185A, ESRP1, S100A6, SMAP2, STAM2, VCP, EAF1, LMBR1, ZNF146, GXYLT2, CHML, SIN3B, RGS19, BUB3, ZNF260, RPL19, GABPB2, RBBP7, RNF144A, COQ10A, DRD3, SLC11A2, RNF113A, LIN28A, PPP3R1, MOGAT2, CSTF2, DNAJC15, IMPDH1, ERN2, UAP1, ALDOC, RNF130, CREBBP, SMC1B, GMPR, STX4, ZEB1, TOB1, ATP7B, DDX39A, LARP1B, RPS23, MBP, FLOT1, DENND5A, SEC14L3, KPNA3, DRC11, DNAJC19, EPC1, MORF4L1, FSD1, CYP2C8, SPOPL, RPL10A, SLC35F3, TNPO1, PKM, ARFGEF1, GOLPH3L, ATP7A, CAPN2, EPS15L1, NRBP2, SAR1B, SEPHS1, MECOM, TOP2A, CYFIP1, TOP1, TTC7A, KIF4A, MYCN, AKIRIN1, MCPH1, NBEA, CYP7A1, DBT, TPST2, TIMM10, AXL, SKA1, GOLT1A, NAPA, MBD3L1, POLR2A, PSMC3, MED12, HOXB1, COQ10B, ANXA1, DENND5B, SRI, UTP14A, OSMR, MRPL41, RIC8B, VPS26B, DDI1, COPS7B, ARSJ, LNX2, MTHFD1, RANBP10, IPO8, NKAP, GRHL2, CAP2, RPS11, KRTAP10-10, FSD1L, ZMIZ1, CHORDC1, TMEM120B, PSMB6, NKAPL, CHMP1B, TAS1R2, KLF4, VPS37A, SAR1A, TOP1MT, GLIS3, CDK2, ENOX1, UBASH3B, CDK7, ADARB1, DEGS2, TAF9B, LGALS9, IPO5, HACD2, RBPJ, SEC23B, SPTA1, UQCRC1, DYNLT1, PRPF8, PDCD6IP, CBLL1, SLC25A25, SP110, TBC1D4, ARFIP2, SHCBP1L, ARPC5L, DMXL2, SLC10A2, SLC22A8, RP1, TACC3, SNX6, TAP1, XYLT1, GRIP2, CABP5, STX12, FNIP1, KAT6A, SEC31A, ASPNAT, RPL3, TUBB, AOX1, PEF1, RING1, ATAD2, ENOX2, PSEN1, TSTD1, USP5, ATP6V1D, ATP5PF, CTR9, NDE1, RPL31, HRH1, APOBEC3C, RALGPS1, SPTAN1, E2F4, RFC2, COPG1, ZNF34, RPL13, CAVIN1, RAMP2, LATS1, ALAS1, AP1G1, RCBTB1, CDC50A, ESRP2, ZNF804B, NXT1, SEPHS2, PLXDC1, RHOT1, SOD1, E2F3, LIF, DYNC1LI1, RPL37A, SUV39H2, CNOT8, CASP4, PPP2CB, HMG20B, IDH3G, ABT1, STRIP2, H1-8, PLD2, EXOC6B, LIM2, ITSN2, BARHL1, IL6R, RPA1, RNF10, COPG2, PPP2CA, NDUFB4, RPL11, BATF3, SEC11C, SS18L1, SHMT1, RAP1GAP, NETO2, IRF4, ABTB3, DUOX1

Column: 13059_2025_3737_MOESM1_ESM.xlsx-Table_S3-Unnamed_12
Genes (1001): PIP4P2, ARFGEF2, H2BW2, SEC23A, PFN1, ITGB1BP2, CHUK, GRIP1, CCNL2, KRTAP1-1, ACACB, SLC25A15, TOB2, KRT25, AP2A2, FBLN1, RRAGD, EFR3B, MAT2A, CDNF, G6PC1, PPP4C, APOBEC1, TAF1L, PRG3, DYNLT3, YIPF7, PLXDC1, SLITRK1, SHMT1, ERO1B, SAR1B, CDK2, STAM2, BZW1, HUS1, TOB1, SPOPL, ATP5F1B, TTC23, XPO7, ULK2, SOHLH1, TBK1, CADPS, UTP14C, SLC22A8, PLD1, SHCBP1L, FLOT2, NUMBL, VANGL2, PRKAB1, CRNN, DDI2, RBMXL2, GDF15, ARPC5, CLIP4, SAMD4A, EIF3J, RNF44, DRC11L, CCNT2, BCAP31, TIRAP, NMT2, L3MBTL2, AKIRIN2, FARS2, EAF1, HRH3, TANK, RALGPS2, CHML, FAM50A, SLC25A25, LNX1, SNX6, GSTP1, NUMB, COPZ1, DUOX2, ISL1, ATP5F1A, TOMM40L, GBX1, KCNT1, MYBPHL, HNRNPK, TOP2A, MYBPH, TBP, OSBPL6, WASL, HMGCS1, TBC1D1, CNOT6L, TRPM1, PDX1, ATAD2, ABCC3, TOP2B, TIMM10, MED26, CDK17, SERPINA11, GPSM2, PDS5B, TRPC5, DDX39A, ITSN2, RNF20, KLK12, ZMIZ1, PSMB9, SEC11A, AP2A1, IDH1, EEFSEC, DUOX1, CRK, NSDHL, RC3H1, CLTC, SAMD4B, IL6ST, AKIRIN1, ESRP1, TSG101, ASF1B, SPTA1, SNRPB, PEF1, ASPNAT, NCBP2, APH1A, CAVIN1, GPR50, NLRP8, SLC11A1, MPC1L, ELL, ATP6V1B1, CAB39L, PSMA2, FOXK1, JAG1, DDX39B, LMBR1, RPRD1A, TBC1D26, PDCD6IP, AP3M1, NDUFB4, CILK1, DEGS2, TRAPPC3L, TIMP2, CNOT7, ZNRF4, ZNF185, GTF3C1, VRTN, CLTB, SPATA21, SAXO5, STRADA, LDB1, TGM6, ATP7B, DYNLT1, IMPDH2, LMBR1L, FKBP4, MRGPRX2, INTS2, DMXL2, MED13L, CCNL1, DYNLRB1, PMM1, MTX1, COX6B1, STX12, FLNC, THRAP3, ATM, TPST2, BICD1, ACTL6A, TPRX1, UNC119, HRH1, DUSP10, CREBBP, POLR2L, KRT38, GDI2, DRD3, HYCC2, STX7, MED12L, SPOP, HMGCS2, XDH, RANBP6, MAT1A, ABTB3, DNAJC15, TSTD1, WAS, LRBA, PSMC3, RALGPS1, FEZ1, ATP5PB, CDC50A, EIF3L, RPRD1B, TBPL2, USP5, CABP5, KHSRP, RPL37A, DDX17, RCBTB2, COPG2, FSD1, IRF4, LSM14A, ERH, CDIPT, INTS6L, ADARB1, NCK2, LGALS9, TLN2, PSMB8, ERN1, COQ10B, ZG16, UTP14A, GSX2, EPS15L1, LIN28B, VIM, DNAJC19, CYP7A1, CCT6A, ERC2, ANXA1, CDC50B, EZH1, SUSD1, KRT37, ZNF521, ADARB2, RNF103, DCAF4L2, RPL11, EIF4A3, YAF2, NR5A2, RP1, RBBP4, FOXB1, BRD8, LSM4, PTPN14, SPTLC3, PCGF1, LNX2, ZNF284, PPP2CA, GABPB2, GARIN4, LIM2, FOXA1, TMEM9B, GOLT1A, STRIP1, BRSK2, MOGAT2, FRS2, SLCO2B1, CBLL2, FRY, RBBP7, AP1G2, UQCRC1, RSPH1, MTG2, NXT1, CDK8, FRS3, G3BP1, XAB2, SF3B3, SP110, DEGS1, LHFPL5, PCDH1, ATP7A, TFDP3, MTHFD1, ULK1, TMEM185A, YIPF5, E2F4, SOS1, RHOT2, XRCC4, SLC17A2, DYNC1LI1, CASP4, FRYL, INCENP, RPL17, CSTF2, NAA15, ARPC5L, CLASP2, GLIS3, E2F3, MMD, TAP1, NRBP1, DMD, CCT6B, HYCC1, GOLPH3L, SAP30, SBF2, STT3B, MARCKS, UAP1, GYS1, RHBDF1, CDK19, TOP1MT, ATP6V1B2, UNC119B, ZNF418, LRFN1, TRIM25, MED8, STRIP2, FKBP10, KAT6A, MAK, PSEN2, RC3H2, CRKL, LIMK1, STX17, PIP4P1, CYFIP1, ZNF804B, CAND1, GAPDH, NBEAL1, MECOM, CDS2, CPSF3, CDK5R2, ENOX2, TLN1, RPL18A, PKM, SBNO1, MRPL55, RING1, SLC22A13, RPS15, ASF1A, BARHL1, WDR12, SLC25A37, CAPN2, TUBB4B, TBC1D28, SLC35F3, PDS5A, RCBTB1, IPO5, POLR2A, FDPS, RPS8, SMARCA1, CAP1, TNKS2, TGFBR2, RNF2, OSMR, CAP2, FOXE3, GOLPH3, ADAM19, ASCL1, SAP30L, KLF5, SS18L1, RNF130, MMD2, SLC25A24, PRKAB2, DGAT1, SEC11C, RPL21, DGAT2L6, TUBB2B, RPA3, PPP3R1, TTC7A, PTCH2, TNPO2, SPAG9, BUB3, RNF10, ITSN1, AQP8, VANGL1, TP53, IL10RA, RPS28, TOMM40, ABL1, RANBP9, RTP1, PTPN21, RHBDF2, RPP14, SLC35F4, RNF144A, AFG3L2, G3BP2, TCERG1, SIX6, GRIP2, RHOBTB2, RB1, GSDMD, CHSY3, NAA11, SMC1A, TOMM22, CHORDC1, CYFIP2, RIMKLB, EFNB1, SRI, USP13, RXFP3, XYLT2, ISCA2, RUNX1, DMXL1, RPL15, PLD2, IDH3G, CHM, UNC45B, AP5M1, LATS1, HTR3E, SPATA16, NHLRC1, GPSM1, PSEN1, VCP, RBPJL, SIN3B, TNPO1, NR2E1, KRT74, MBD3L1, SLC10A2, GPR151, MORF4L2, ZMAT2, GCM2, MBTD1, CKAP5, IKBKB, SIRPA, CYP2C8, RNF113A, CCND1, EAF2, CLNS1A, TMEM120B, VPS37A, ZNF34, TACC3, HASPIN, DHX9, TYMS, DDX5, TAF9B, RRAGC, COPS7A, BUB1B, LSM14B, SERPINA9, ZIC3, GXYLT1, SMC1B, SPTAN1, MED31, TAF1, ADSS1, CBLL1, RNF144B, GBP3, NCKAP1L, PTPN6, AMELX, EPC1, AOX1, ARHGEF7, HNRNPF, RIC8B, SAFB2, IRF6, TMEM185B, KIF4A, ATAD2B, DBT, PMM2, RBM22, NOX3, MYCN, SMARCC2, SOD1, CAV1, RGS19, INTS6, TUBB, WRN, PCBD1, NETO2, MAPK8IP3, ARHGEF3, MTA3, HTR3D, PCBD2, NAA10, NRBP2, ERO1A, REG3A, CDK16, KIF11, LBX1, CCND3, SLC11A2, YBX3, EPC2, GRHL3, MYD88, DDI1, NCKAP1, MUCL3, SMARCA2, S1PR4, FANCM, FLNB, EP300, UAP1L1, TRPC7, UBQLN3, CLASP1, RPL3L, CLCA1, RPL19, PRPF38A, KAT6B, SEC31B, ESRP2, VPS26A, RBPJ, CEACAM1, CD163L1, PPP3CC, ADGRG7, KPNA3, DGKZ, SF3A1, RPL6, STX4, NCK1, RBMX, DGKI, MCPH1, S100A6, ZNF146, CHMP1B, IDH3B, KRTAP10-10, EFR3A, ACACA, ILF3, SPDEF, CTPS2, PACS1, MTMR4, MRPL27, RPL31, CDC34, MRPL38, CYP26C1, FOXK2, EPHA2, DZIP1L, ELL2, POU4F2, PTCH1, IDH2, COPA, PXDNL, TYROBP, FNIP2, GXYLT2, TREM2, SUV39H2, NAPB, SMAP2, ATP8B3, PRSS37, XRCC6, SYK, YIF1A, SMAP1, ZAP70, SF3B5, PPP2R1B, PSMB6, GATAD2A, STAM, ZNF260, SEC14L3, GYS2, ACTL6B, NAA16, SLC32A1, KPNA2, KCNMB3, RAMP2, ARID4A, TAS1R2, IFIH1, ABL2, CSTF2T, ZFYVE19, SOS2, POLR2F, CAT, LONP1, HTR2C, SCN10A, RNF38, PPP3R2, CTPS1, TREML4, PRDM13, ARFGEF1, COX4I1, SNRPD3, GARIN3, PXDN, EPHA3, IMPDH1, GMPR, PMPCB, CTSZ, RPL27A, SEC31A, GNB3, ARHGEF6, COQ10A, CNOT8, NHERF2, TMEM9, GBX2, CLTCL1, FUT5, NUTF2, LATS2, HEATR5A, PAF1, CELA2A, ANAPC4, ALDOC, POU5F2, RPL10A, EXOC6B, SPTLC2, GALR3, GFM1, MED12, SKA1, IRF8, CHSY1, MED23, RPA1, RNF40, PPP2R1A, ZEB1, H2AX, NETO1, GDI1, ABTB2, UTRN, FSD1L, MAP4K4, NET1, TBC1D9, PUM1, NBEAL2, HACD1, NDEL1, NDUFC1, SMARCA4, ALDOA, LIF, FLOT1, XPR1, CFL1, AHCYL1, DHX29, MDM4, DYNC1LI2, ACTL7A, ATP6V1C2, KCNG4, HUS1B, KCNT2, TANC2, RRM1, SERPINA12, PACS2, SAR1A, MACF1, ATP6V1D, MYBL2, PLCG1, SLC25A28, HNRNPH1, BECN2, TNR, RNF113B, TRRAP, DCAF8L1, RIC8A, TSPO2, SS18, HMG20B, RPL3, SOX9, ARID1B, TMEM120A, CADPS2, CCNT1, SUV39H1, RECK, FEZ2, BICD2, SEPHS1, JAG2, NKAP, IPO8, ADAP2, RAP1GAP, CRY1, ADM, ZDHHC13, HPS1, FANCF, IKBKE, ADSS2, RHOT1, GRM4, ALAS2, POLR2B, SNX2, RPS19, EPS15, ATOH1, ARFIP1, FCRL3, TOP1, NR5A1, NCOR2, PSMB3, CWF19L1, HNRNPH3, ATP6V1E1, COPS7B, NDE1, COPZ2, LIN28A, RPS7, RAD17, ZNF423, MED13, LIMK2, UMPS, RSBN1, KLF4, TNKS, RPP21, GMPR2, PPP3CA, NKAPL, CHMP1A, CNOT6, SIK2, ALG14, ENOX1, DENND5B, CD44, HACD2, ALAS1, PTPN11, EXOC6, SF1, RAN, CPS1, XYLT1, DYNLRB2, ZDHHC17, RANBP10, TXNDC8, RFC2, UBASH3B, ERC1, CDK5R1, SBF1, TUFM, RPL13, ZWILCH, TIMM23B, MED18, FKBP5, TTC7B, HMGCL, RANBP17, MED20, ATP6V1C1, MTMR3, YIF1B, ERN2, LARP1, FOSL1, SF3B2, CTR9, GPR183, KIAA0319L, TAF9, CDK7, IL6R, SHMT2, EIF3B, RPS3, FNIP1, ATP6V1E2, CAB39, POLD1, RPL5, NXT2, PPP2CB, SNRPB2, ARFIP2, PTTG1, RYBP, IAPP, PLCG2, COPG1, ABT1, SEPHS2, MPC1, HEATR5B, ADAP1, RAP1GAP2, SLC25A2, PUM2, QSOX1, PTF1A, APOBEC3C, RNF125, BECN1, CTCFL, MEP1B, RPS5, ARSJ, MORF4L1, NAPA, CRX, NMT1, CD72, PRDM16, GSX1, DLL4, SMARCC1, STT3A, CCNE2, PAX4, GALNT2, COX6B2, PFAS, NBEA, DMP1, SNAPC4, DZIP3, CCNE1, TANC1, PRPF8, ZMIZ2, UNC45A, VPS26B, AIPL1, CHRNB3, TBC1D4, TUBB2A, DENND5A, TIMM23, FAM50B, COX4I2, MBP, SEC23B, GLT6D1, MT2A, TRAPPC3, BATF3, H1-8, CLDN4, SIN3A, GALNT5, FKBP9, VMP1, MTA1, PAPSS1, BZW2, NCBP2L, DRC11, DST, EZH2, PLEK2, CAND2, RPL36, RPS23, ARID1A, GJA8, IPO7, CDS1, SNRPD2, HSCB, SFPQ, CRY2, MANF, HOXB1, MYL7, TPST1, RSBN1L, ZNF407, OGDHL, PAPSS2, MYC, GRHL2, SOAT1, KIAA0319, BRSK1, AXL, MRPL41, LARP1B, TBR1, AP1G1, GOLT1B, TAMM41, NHERF1, GABPB1, HMGCLL1, GIT1, ATP5F1D, RPL8, CYP2A6, HMSD, PLAU, RPS11, SNRPN, KIF20A, MYH7, APH1B, DLL1, RPL14, SBNO2, GIT2, PLXDC2, LDB2, SAMD9, AHCYL2

Column: 13059_2025_3737_MOESM1_ESM.xlsx-Table_S4-Unnamed_1
Genes (444): CAP2, SP110, ERC1, DDI2, SAMD4A, SEC23A, TBPL2, COX6B1, YIF1B, CNOT6, PXDNL, MBTD1, GALNT2, BECN1, MED13, EPHA3, LIF, S1PR4, G3BP2, DHX29, DUSP10, STX17, PTPN21, EIF3L, DLL4, CKAP5, CEACAM1, TBC1D28, CYFIP2, COPG2, LMBR1, MED18, RAMP2, GOLT1B, IKBKB, LDB1, CCNT2, EFR3B, ASF1B, DDI1, MED12L, CD44, LIN28A, SNRPD3, SEC11A, SEPHS1, CAPN2, CHM, TACC3, NCKAP1, NR5A1, SOX9, ATP6V1E1, PLCG1, ARHGEF3, MED31, NBEAL1, SNRPB, TOP1MT, USP13, CTSZ, E2F4, MYL7, ATP6V1B1, DUOX1, PLEK2, IL10RA, NHERF2, MYD88, SLC11A1, STX7, NCK2, MARCKS, CD163L1, HACD1, IRF6, HPS1, MED26, CRY2, CDK8, TUBB4B, ESRP2, ARID4A, PMM1, IDH3B, PTTG1, RNF144B, RAP1GAP, UTRN, SMARCC2, ARFIP2, CDK17, ZEB1, PLXDC1, CYP2A6, S100A6, FNIP2, MYBPHL, CLIP4, LONP1, CTPS2, SERPINA9, KAT6A, RALGPS2, CHORDC1, NBEA, ACTL6B, UBASH3B, ZAP70, PRKAB1, ATM, DYNLRB1, AP2A2, TRIM25, FKBP4, GOLPH3, SMAP2, NRBP1, ALDOC, RHOBTB2, TOMM22, CCT6B, RAD17, ADAP1, ULK2, TMEM120B, SBF1, DEGS1, MAT1A, ATP6V1C2, TCERG1, ARPC5L, TOMM40, ATP6V1D, PPP3CC, SPAG9, TTC7A, SEC31B, PLXDC2, SAFB2, COX4I2, PPP2R1A, IMPDH1, STRIP2, INCENP, APOBEC3C, GBP3, GRHL3, GNB3, DRC11, TIMM23B, TOP2B, CD72, SLC25A37, PACS1, CCND3, RSBN1, MORF4L2, NUMBL, SPTLC2, KIF20A, CADPS2, PTPN6, DMXL2, ADARB2, TBC1D1, RB1, GSDMD, SIK2, ILF3, HYCC1, SERPINA11, NAA15, CAB39L, NCBP2, HMGCS1, HNRNPH3, DDX17, PEF1, HASPIN, SNX2, SLC25A15, IPO5, NHLRC1, PSMB8, INTS6L, ATP7B, NETO1, TNKS, ZNF146, SBNO2, CAVIN1, KIAA0319, GABPB1, IPO8, MMD, ATAD2B, VPS26B, SUV39H1, RNF38, VMP1, YIPF5, RCBTB1, ABL1, HEATR5B, PLD1, DBT, COPZ1, SLC25A24, ELL, LGALS9, MAK, NMT1, IL6ST, XYLT2, PRPF8, TIMP2, ARID1B, BZW1, PCDH1, RBPJL, RSPH1, CAV1, IRF4, PRDM16, ALAS1, AP1G1, PPP3CA, TAF1L, SIRPA, ZDHHC13, OSMR, ARSJ, COQ10B, EPS15, GYS1, TRAPPC3, CSTF2, KCNT2, TAF9B, PLAU, HNRNPF, ENOX1, TAP1, NAA10, TSTD1, PIP4P2, UNC45A, ERO1B, RPL3, IFIH1, SS18, TOB2, LSM14B, YBX3, RANBP9, SHMT1, NDE1, LNX1, VANGL2, EPHA2, HMGCL, MBP, FOXK2, ERN2, YAF2, CLTC, RRM1, GDI2, BATF3, EZH2, LIMK1, GSTP1, BRSK1, DZIP1L, PUM2, MT2A, RHOT1, ZNF423, ASPNAT, KHSRP, CCNE1, RIMKLB, TUBB2A, FSD1, HRH1, BUB3, MED23, CNOT8, CDK7, VPS37A, SAR1A, ZNF284, RRAGD, PPP2CB, LARP1B, BRD8, CDS1, AXL, CLASP1, SPTA1, XDH, RPRD1B, LATS1, CAT, RC3H2, CDC34, AHCYL1, DNAJC15, TUBB2B, RNF130, BCAP31, GPR183, MCPH1, MANF, SMC1A, PPP2CA, ZNF34, CRK, FRY, SERPINA12, ARFGEF1, COPS7A, EAF1, FLNC, STT3B, SLC35F4, NKAP, DYNLT1, RNF2, EXOC6, LRFN1, ABCC3, STAM2, TGFBR2, AP5M1, CHMP1B, MYC, GATAD2A, FOSL1, GLIS3, HUS1, NXT2, GTF3C1, SOS2, UAP1, RPP14, BICD1, GDF15, UQCRC1, CTR9, CYP26C1, KCNMB3, CDK5R2, CLDN4, OSBPL6, RBBP4, RIC8B, VIM, RECK, APH1A, RBM22, HMG20B, TLN2, GIT1, CREBBP, CDC50A, ANXA1, XPO7, FKBP9, DENND5B, FANCM, ZMIZ1, KLF4, SKA1, FRS3, TBC1D9, ABTB3, ACACB, PSEN1, FLOT2, FEZ1, EPC1, PAPSS1, PTCH2, WAS, RUNX1, IDH1, ZNF418, SIN3B, TNPO2, TMEM185B, XRCC4, ADSS2, AKIRIN2, SAP30, SNRPB2, CCNL1, GMPR2, UNC119, TPST2, QSOX1, ITSN2, PDS5B, PSMB6, JAG1, SAMD9, GRIP2, PFN1, GPSM2, TANC1, UTP14A, RHBDF1, FAM50B, CDK19, TMEM9, RNF40, MAP4K4, CPS1, MPC1, TBK1, PCBD2, KPNA3, CBLL1, RNF113A, GBX2, NAPA, SMARCA1, SPOP, DYNC1LI2, ATP8B3, SMARCA4, MACF1, CHUK, DGKZ, ARHGEF7, CHSY3, DGAT1, DDX39A, CASP4, NDUFC1, GXYLT1, MTMR3, CAND1

Column: 13059_2025_3737_MOESM1_ESM.xlsx-Table_S4-Unnamed_2
Genes (416): G3BP1, SOD1, TAF9, CLASP2, TOB1, EAF2, MYCN, DHX9, ATP5F1B, CAB39, NAPB, ZFYVE19, SMARCA2, E2F3, GBX1, NAA16, BRSK2, NSDHL, DMXL1, RNF44, RBBP7, XYLT1, CILK1, RANBP10, GAPDH, CCNE2, YIPF7, SAMD4B, DST, ARFGEF2, SMC1B, DDX5, RCBTB2, CHMP1A, NHERF1, GOLT1A, CDS2, COQ10A, LRBA, CAP1, IKBKE, ZDHHC17, UMPS, MDM4, CDC50B, SF3B2, PAPSS2, JAG2, ABL2, RRAGC, MED20, MRPL55, NETO2, DEGS2, ACACA, NAA11, ADAP2, GPSM1, INTS6, UAP1L1, XPR1, SUV39H2, FANCF, ATP5F1D, PIP4P1, XRCC6, RHBDF2, UTP14C, RYBP, TUBB, DNAJC19, GOLPH3L, STX4, ALG14, GDI1, ARPC5, STRIP1, FRYL, RSBN1L, CHUK, AP1G2, EXOC6B, COPG1, STX12, NET1, LNX2, VPS26A, SEPHS2, SOS1, TNPO1, ALDOA, TTC7A, CYFIP1, EFR3A, TAMM41, MRPL27, TUFM, KIAA0319L, SRI, AP3M1, PLCG2, AP2A1, ALAS2, ATAD2, ISL1, CSTF2T, FLOT1, KIF11, DGKI, NCKAP1L, FARS2, CDNF, RHOT2, RANBP17, ERC2, INTS2, TPST1, CCNT1, HUS1B, TIMM23, IL6R, ELL2, FCRL3, FDPS, CTPS1, SIN3A, RNF125, PTPN14, GDI2, FAM50A, MED13L, CYP2C8, CDK19, SNRPN, FSD1L, RIC8A, DLL1, NDUFB4, MED8, EP300, MRPL38, PPP2CA, GRIP1, LDB2, HEATR5A, H2AX, SLC25A2, TBP, PACS2, MED18, EEFSEC, PUM1, YIF1A, SYK, TAF1, KCNT1, BECN2, MORF4L1, TANK, DYNLRB2, SS18L1, PFAS, IMPDH2, IRF8, FNIP1, LARP1, RNF103, SAR1A, SMARCC1, SMAP1, ASF1B, NUMB, BZW2, MTA1, CHSY1, COPS7B, RPL3L, MRPL41, PXDN, CLNS1A, ASF1A, SEC31A, ITSN1, ATP6V1C2, SLC11A2, CDK16, RBPJ, UNC45B, SBNO1, SF1, TRRAP, COPZ2, STT3A, DRC11L, CFL1, ANAPC4, MAT2A, EIF3J, ATP7A, VANGL1, MAPK8IP3, PTCH1, MOGAT2, TSG101, TP53, AOX1, PMM2, SF3B3, FKBP5, RANBP6, PSMB9, RAP1GAP2, SLC35F3, UNC119B, BICD2, CDIPT, IDH3G, CCND1, ATP6V1C1, ARHGEF6, LATS2, DMD, WDR12, TANC2, THRAP3, NR5A2, BUB1B, SNX6, PAF1, SFPQ, FOXA1, SHMT2, ABT1, SAR1B, STAM, NCK1, STRADA, RC3H1, ATP5PB, ZWILCH, TBC1D4, IPO7, ITGB1BP2, SNAPC4, PKM, CNOT7, MPC1L, TNKS2, WASL, CBLL2, ARID1A, SPOPL, SUSD1, CWF19L1, HMGCS2, PLXDC1, KIF4A, HNRNPH1, TOP2A, KPNA2, SPTAN1, IDH2, DYNC1LI1, LMBR1L, TYMS, SAP30L, ATP6V1E2, DDX39B, RING1, RALGPS1, RNF10, CDK2, PCGF1, MYBPH, ZNF260, LSM14A, SLC25A28, RGS19, GALNT5, COX6B2, RPRD1A, GXYLT2, HYCC2, TTC7B, TIMM10, NMT2, TOMM40L, EPC2, ACTL6A, PLD2, ERO1A, PSEN2, GIT2, TOP1, FLNB, GRHL2, CRKL, LIN28B, SLCO2B1, TUBB4B, KLF5, DENND5A, MYH7, GMPR, ERN1, PRKAB2, ASCL1, EPS15L1, SOAT1, COX6B1, CLTCL1, CLTB, MTHFD1, PPP3R1, GABPB2, ALAS1, APH1B, TBC1D26, ENOX2, ADARB1, PTPN11, FOXK1, MMD2, ADSS1, HMSD, CKAP5, AHCYL2, NKAPL, CCNL2, GYS2, ULK1, TMEM120A, RFC2, COX4I1, LIMK2, ISCA2, KIF20A, ZNF185, NBEAL2, OGDHL, RNF113B, MED12, CNOT6L, PMPCB, DDI2, MTG2, MTA3, HMGCLL1, KAT6B, ABTB2, ADM, FKBP10, EZH1, PDCD6IP, TYROBP, FEZ2, MYBL2, NRBP2, SPTLC3, CRY1, HACD2, TREM2, ZMIZ2, RNF20, TLN1, CADPS, SPDEF, PDS5A, SF3A1, EFNB1, USP5, RPP21, MTX1, TMEM185A, SEC23B, SLC25A25, HSCB, TTC23, TOMM40, PPP2R1B, CHML, CAND2, AFG3L2, ESRP1, ZNF521, SEC11C, DZIP3, DUOX2, SBF2, PPP4C, CDK5R1, GFM1, FBLN1, TRAPPC3L, CCT6A, RNF144A, ADAM19, DYNLT3, ZNF407, WRN, ATP5F1A, AKIRIN1, FRS2, NCBP2L, LDB1, MECOM, PCBD1, ARFIP1, TIRAP, NXT1, NDEL1, L3MBTL2, ATP6V1B2, NCOR2, MTMR4, TMEM9B

Column: 13059_2025_3737_MOESM1_ESM.xlsx-Table_S6-Unnamed_2; 13059_2025_3737_MOESM1_ESM.xlsx-Table_S9-Unnamed_2
Genes (431): CBLL1, ATP6V1E1, ADARB1, CAND1, CYP26C1, PTPN14, MYC, ZMIZ1, CD163L1, UAP1, CD44, IKBKE, EFR3A, TOP2A, AHCYL1, CPS1, DYNC1LI1, COPZ1, UTP14A, DMXL1, NCK1, CDK2, JAG1, FKBP10, MMD, BUB1B, ALDOC, SIK2, RPRD1A, DDX17, PDS5A, ALDOA, GYS1, HMG20B, ALG14, BRD8, DMD, IPO7, KLF4, IRF4, MED13, ACACA, LIMK1, TNPO1, RHBDF1, DDI2, CDK16, ERC1, FOXK1, SMC1A, DST, NBEAL1, RPP14, ZNF146, SLC35F3, DBT, SIN3A, ATP5F1D, PMM1, APOBEC3C, ARHGEF6, STAM, MTHFD1, INTS2, KCNT1, ABTB2, TOP1, RALGPS1, TUBB2B, ABCC3, DGAT1, PUM1, TOMM22, PLXDC1, FRS2, MAPK8IP3, GDI1, EPC1, AFG3L2, CRY1, KPNA2, EXOC6, CRK, PXDN, NDE1, CADPS, FRY, KIAA0319, ATP8B3, GRIP1, DUSP10, ARHGEF3, GAPDH, RNF125, IL6ST, PPP2R1A, PFAS, CNOT7, YIPF5, SAR1A, ATP5F1A, RRAGC, DDX39A, CLTB, ZNF185, MTG2, KLF5, LSM14A, COPS7A, KHSRP, DZIP1L, PSMB6, RGS19, ATP6V1B1, E2F3, CD72, PSEN1, HMSD, DNAJC15, LRBA, DRC11, HPS1, SAP30, LDB1, ZDHHC13, MTMR3, SF3A1, SNRPB, PPP3CA, NDUFB4, GSTP1, CHUK, RBBP4, H2AX, MED12, CSTF2, ERO1A, NUMB, CHSY1, RANBP10, GABPB1, MARCKS, ASF1A, TSG101, GBX1, KIF20A, CHM, TBC1D26, BCAP31, WRN, PMPCB, FBLN1, LATS1, AOX1, GOLT1A, CCNL1, SAFB2, EZH1, DDI1, ESRP1, DENND5A, GPR183, NR5A1, BZW1, LIN28A, AP2A1, PLCG1, IMPDH1, STRIP1, ABL1, INTS6, HACD1, HUS1, ATP7A, ACTL6A, COQ10A, IPO5, TRAPPC3, RAP1GAP, STX12, RBPJ, MED18, PSMB8, FAM50A, ARPC5, FDPS, ATP5F1B, CAT, SPTLC2, TUBB2A, NAA10, STX17, UNC45A, FLNB, CLNS1A, SPTA1, USP13, BICD1, FARS2, CTPS1, HMGCS1, STX4, GTF3C1, TUBB, RC3H1, BATF3, PCBD1, RNF103, SF1, DYNLT1, SS18, GOLPH3, SLC25A24, IDH3B, ZNF423, RNF113A, ISL1, TLN1, CDK5R1, HYCC1, MPC1, COPG1, IL10RA, LARP1, TOB1, SIRPA, ATAD2, ADAP1, VPS26A, CTR9, DGKI, RIMKLB, TPST1, GDI2, CYP2A6, MBP, PTPN11, ELL, TOMM40, XRCC4, EFNB1, ATP5PB, INCENP, ARFGEF1, PLD1, CDK19, GMPR, ITSN1, BRSK1, MED23, FEZ1, RIC8A, ATP6V1C2, CYFIP1, CAV1, FSD1, CREBBP, SOS1, DLL1, FOXA1, NXT1, LMBR1, ENOX1, ANXA1, TBC1D1, CNOT6, IDH1, HMGCL, ADSS2, CILK1, SMAP1, CAVIN1, TMEM120A, CLDN4, GXYLT1, RYBP, CLASP1, RSBN1, SYK, MYBPH, CDIPT, TBP, CLTC, SNX2, G3BP1, CAB39, RANBP17, CCT6A, NCBP2, HEATR5A, NRBP1, RNF38, MTX1, MORF4L1, SEC11A, SEC31A, PTCH1, EAF1, TMEM185A, ALAS1, ERN1, RECK, RING1, SBF1, SPOP, UNC119, CASP4, HNRNPF, PRKAB1, PAPSS1, KAT6A, GDF15, DHX29, CDNF, FOSL1, TAF1, HNRNPH1, ABT1, AKIRIN1, LNX1, CHMP1A, PPP2CA, GNB3, ASCL1, ANAPC4, NAA15, SEC23A, NHERF1, GPSM1, EEFSEC, SBNO1, EPS15, GATAD2A, GALNT2, CAPN2, ATM, RNF20, EPHA2, NCKAP1, FNIP1, CEACAM1, NMT1, SMARCA2, CFL1, EIF3J, ARID1A, L3MBTL2, GIT1, TTC7A, PCGF1, DEGS1, TNKS, COX4I1, CCNE1, XYLT1, HSCB, TAF9, ISCA2, SAMD4A, COX6B1, MED26, CDS1, SUV39H1, RAD17, CWF19L1, SHMT1, RNF144A, SEPHS1, OSMR, AXL, CCNT1, RPL3, SMARCC1, ARID4A, AP3M1, MRPL41, PEF1, AP1G1, PIP4P1, ULK1, ARFIP1, MECOM, KCNMB3, ILF3, RCBTB1, CHORDC1, SLC25A15, MRPL55, YIF1A, BECN1, NETO1, GFM1, TMEM9, CLIP4, ARSJ, TANC1, ATP6V1C1, CCND1, MAT1A, ASF1B, VANGL1, PRPF8, MYH7, RRM1, FLOT1, FANCF, WAS, ASPNAT, CAP1, DYNLRB1, TTC23, LRFN1, CDC34, GRHL2, NKAP, TIMM23, ADAM19, NAPA, SLC25A28, DUOX1, CKAP5, GLIS3, RHOT1, APH1A, MYD88, ADM, STT3A, CDC50A, SLC11A1, FKBP4, PACS1

Column: 13059_2025_3737_MOESM1_ESM.xlsx-Table_S6-Unnamed_3; 13059_2025_3737_MOESM1_ESM.xlsx-Table_S9-Unnamed_3
Genes (437): GOLPH3L, LMBR1L, GSDMD, UAP1L1, CDC50B, PSEN2, DYNLT3, MYL7, DDX5, GBP3, ACACB, E2F4, SLC35F4, FNIP2, TAMM41, NHERF2, AP5M1, EPC2, HRH1, GMPR2, DEGS2, COX4I2, TGFBR2, RBPJL, RPP21, RFC2, ESRP2, HMGCS2, ITGB1BP2, HNRNPH1, PPP2R1B, RHOBTB2, SUSD1, VANGL2, ADAP2, SLCO2B1, ITSN2, SPOPL, KIAA0319L, SEC31B, PLAU, DYNLRB2, SOD1, FKBP9, SMARCC2, MYBPHL, RUNX1, RHBDF2, NCOR2, LDB1, XPR1, LDB2, TACC3, MACF1, DHX9, MYCN, RAP1GAP2, RANBP9, NXT2, ADARB2, PFN1, DENND5B, HEATR5B, PDS5B, PKM, PCDH1, RANBP6, SFPQ, IL6R, ABL2, MTG2, TOMM40, NRBP2, DGKZ, FOXK2, PAF1, LSM14B, MBTD1, SERPINA9, LONP1, OSBPL6, SUV39H2, TOMM40L, MED12L, SPTAN1, RIC8B, BICD2, SNRPN, TBC1D9, LGALS9, NKAPL, CCNE2, CDK5R2, MRPL27, SERPINA12, STRIP2, NSDHL, CYP2C8, APH1B, IPO8, NBEA, GRIP2, NXT1, CLASP2, CCNE1, S1PR4, SEPHS2, PLXDC2, EPHA3, PMM2, ZDHHC17, LARP1B, EXOC6B, EFR3B, MED31, LIMK2, MAT2A, CCND3, SBNO2, MCPH1, TYMS, FLNC, FSD1L, TANC2, RNF40, CAP2, NAA11, KLF5, CDK17, FANCM, TRAPPC3L, AKIRIN2, MOGAT2, SOAT1, DMXL2, SIN3B, GDI2, TAF1L, GYS2, MT2A, TIMM10, RBM22, RNF113B, SNRPB2, TNPO2, LIF, GBX2, DDX39B, JAG2, TBPL2, RNF10, IFIH1, NUMBL, MTA3, LIN28B, COQ10B, BECN2, TTC7A, NCK2, RALGPS2, WRN, TAF9B, ADSS1, MTMR4, YIPF7, RAMP2, TYROBP, CTSZ, FCRL3, PCGF1, CHMP1B, TBK1, ATAD2B, COPG2, PDCD6IP, NHLRC1, FKBP5, PPP4C, DZIP3, KIF4A, XYLT2, KIF11, ARFGEF2, NET1, UNC45B, STAM2, CBLL2, HACD2, SAMD9, HYCC2, TREM2, GPSM2, MAK, NAPB, EP300, STX7, CDS2, XRCC6, PTPN6, FRYL, PRKAB2, S100A6, TTC7B, ERC2, IDH3G, VPS37A, DLL4, ATP6V1E2, KCNT2, RNF44, UTP14C, RHOT2, RB1, TSTD1, NDUFC1, LATS2, CYFIP2, UTRN, SOS2, TIMP2, NBEAL2, RNF144B, PXDNL, SEC11C, TANK, CLTCL1, EPHA2, AP1G2, SOX9, TOP2B, ERN2, EZH2, TP53, CDK8, UNC119B, CCT6B, ACTL6B, RCBTB2, PLCG2, SLC25A2, ENOX2, MAP4K4, COPZ2, COPS7B, WDR12, SPTLC2, ARHGEF7, IMPDH2, VIM, HUS1B, SLC11A2, UQCRC1, SMC1B, CRKL, WASL, SMAP2, ARPC5L, SPTLC3, CCNL2, TMEM120B, TIMM23B, OGDHL, RC3H2, IRF8, ATP6V1D, KPNA3, INTS6L, ALAS2, DRC11L, TNKS2, SNX6, MED13L, G3BP2, GXYLT2, TOMM22, ZAP70, CDK7, TIRAP, NCBP2L, CCNT2, ZNF418, SLC25A25, MPC1L, DNAJC19, CADPS2, ARFIP2, GSTP1, SPAG9, RSBN1L, SEC23A, PAPSS2, AP2A2, CNOT8, SNAPC4, PTCH2, MANF, MYBL2, MORF4L2, SHMT2, DDI2, DYNC1LI2, CNOT6L, CHML, DUOX2, PACS2, TRRAP, SAMD4B, STX4, PPP3R1, MTA1, TCERG1, ZFYVE19, IDH2, SNRPD3, TOP1MT, SRI, TBC1D28, EAF2, PLXDC1, BRSK2, CLTC, RBBP7, GOLT1B, AHCYL2, EIF3L, TAP1, SF3B2, PIP4P2, HMGCLL1, ZNF407, PSMB9, EPS15L1, RRAGD, TRIM25, TLN2, PCBD2, ZNF260, PTPN21, VPS26B, MRPL55, BZW2, PRDM16, ARID1B, SLC25A37, SKA1, ASF1B, RSPH1, FAM50B, ATP7B, GIT2, TMEM9B, COX6B2, UMPS, TPST2, PLEK2, FLOT2, NMT2, CRY2, YIF1B, NETO2, TUBB4B, HASPIN, PPP3CC, STRADA, PLD2, USP5, NDEL1, TOB2, XDH, NCKAP1L, GALNT5, UBASH3B, PSMB8, CHSY3, NR5A2, MMD2, ZEB1, CSTF2T, MDM4, FRS3, PTTG1, SEC23B, MED20, SBF2, TUFM, YAF2, XPO7, TBC1D4, ZNF284, SPDEF, CTPS2, SMARCA1, BUB3, SMARCA4, TMEM185B, STT3B, RPL3L, SAP30L, GRHL3, SF3B3, LNX2, ATP6V1B2, ZNF521, ZNF34, SP110, ABTB3, SS18L1, SERPINA11, FEZ2, NAA16, MRPL38, TNPO1, CAND2, THRAP3, QSOX1, RPRD1B, PPP2CB, YBX3, ULK2, ZWILCH, IRF6, MED8, CAB39L, ATP5PB, GABPB2, IKBKB, RNF2, ELL2, ATP6V1C2, ERO1B, ZMIZ2, VMP1, PUM2, KAT6B, SAR1B, RNF130, HNRNPH3
